Paper: PMC6441198
Source: Rummagene, which extracts columns of genes from supplementary tables. Genes are given as human symbols even where the study used another organism, and not in the table's order.

Column: 12014_2019_9233_MOESM1_ESM.xlsx-Statistical_analysis_results-Unnamed_2
Caption: Tear protein profiles of the analysed **1**  Additional file 1. Analysis results of proteins with unadjusted p-value < 0.05
Genes (105): APOA1, RCN1, RPS15A, ASAH1, ACTB, CRABP2, PSMA7, G6PD, H3C15, GSN, EEF1A1, TKT, PSCA, C3, DPP4, KRT13, HLA-B, ATP6V1A, RAB3A, CFH, NUCB2, S100A9, ARPC5, CD55, ALB, SUMO2, CAMP, TF, ANXA4, YWHAH, ARPC3, TPSAB1, SERPINB8, HSPA4, RNASET2, CXCL17, UPK3BL1, OS9, PFN1, IVL, RARRES1, GANAB, CALR, NUCB1, LXN, SFRP1, MUC4, ACTG1, GAPDH, UBA1, CEACAM7, MPO, PKM, AKR1C2, DMBT1, UAP1, KRT19, PSMB4, RPL27A, ARPC4, DBI, DNAJC3, SERPINF2, ERP29, PLA2G2A, PLOD1, H4C1, ATP5F1B, PSAP, CST4, DEFA1, ELANE, PRTN3, LDHA, TNFSF13, KRT4, SCGB2A2, ZG16B, ANXA5, HSPG2, DCD, ANXA7, TUBB4B, MUC5AC, CFL1, LSP1, S100A8, RAN, H2AC18, ANXA2, GOLM1, LCN2, PRR4, ACP1, CD44, PSME2, TUBB, ADSS2, CCT7, HSPA1B, CFB, HSPB1, STOM, ANXA1, CLU

Column: 12014_2019_Article_9233.nxml--Symbol
Caption: protein expression level changes we have observed in the data, are visualized in Fig. **3**  Upstream regulator analysis filtered by p-value (p-value < 0.05) and ordered based on molecule type and sign of z-scoreNFκB (complex)IgGIL15IL13IFNGIL1BTNFMGEA5ERK1/2Estrogen receptorEGFREFNA4ESRRAESR1PCGEM1EFNA1CEBPAIL6TGM2CDK4/6MAPK1TP53HIF1AMYCCCND1SYVN1
Genes (16): RARRES1, DEFA1, S100A9, ANXA1, UBA1, SCGB2A2, ACTG1, GOLM1, TF, LCN2, ACTB, S100A8, PFN1, GSN, ALB, CEACAM7

Column: 12014_2019_Article_9233.nxml--Upstream_regulator
Genes (20): ESRRA, CEBPA, EFNA4, IL6, IL13, EFNA1, CCND1, IFNG, ESR1, SYVN1, IL15, TP53, MAPK1, IL1B, MYC, HIF1A, TGM2, OGA, EGFR, TNF
